Paper: PMC4870338
Gene lists read by software from the paper's tables and supplementary files (Rummagene). Names were converted to human gene symbols, whatever the organism studied; row order is not kept.

Column: AV2016-3605302.nxml--Gene_symbol
Caption: the dataset GSE6802. The top hundred DEGs ranked by fold changes (Figure 2(b) and **Table 2**  Top hundred differentially expressed genes identified in dataset GSE6802CHD9PTPRETRPC4BRIP1MMP16RAD54BGLI2LYSTLRP8NAT1ZNF767PPUS7SETMARZFHX4STARD13RGS20ZNF518ANRF1MLLT10TSEN2SUV420H1PDLIM5VCAM1ZMYM1TANKKRCC1ZNF302SIM1C2orf42MFSD5SLC25A15TGFBR1EXT1RNF146ANKRD12BORAR3HCC1LPOLR3BGPATCH2RAB40BKIAA0922KATNBL1CD58TRAF5KIAA0232FLI1MYO1EZSCAN5AOXSMIL7RCCL20ABTB2DACT1ZNF331SNAI2CHMP1BBAMBIIER3MAFBKLF4KLF5SLC19A2LIFSMAD7HSPB8TIPARPSOX9EFNA1KLF10KDM6BMAFFDUSP5ANKRD1CRYABEGR1RHOBTBX3JUNBDNAJB1MMP3BHLHE40HMOX1TNFAIP3IL6RGS2GEMNEDD9SNAI1HEY1EGR3CXCL1NR4A2CXCL2CXCL8NR4A1FOSATF3FOSBNR4A3HSPA6
Genes (99): ABTB2, ANKRD1, ANKRD12, ATF3, BAMBI, BHLHE40, BORA, BRIP1, C2orf42, CCL20, CD58, CHD9, CHMP1B, CRYAB, CXCL1, CXCL2, CXCL8, DACT1, DNAJB1, DUSP5, EFNA1, EGR1, EGR3, EXT1, FLI1, FOS, FOSB, GEM, GLI2, GPATCH2, HEY1, HMOX1, HSPA6, HSPB8, IER3, IL6, IL7R, JUNB, KATNBL1, KDM6B, KIAA0232, KLF10, KLF4, KLF5, KMT5B, KRCC1, LIF, LRP8, LYST, MAFB, MAFF, MLLT10, MMP16, MMP3, MYO1E, NAT1, NEDD9, NR4A1, NR4A2, NR4A3, NRF1, OXSM, PDLIM5, POLR3B, PTPRE, PUS7, R3HCC1L, RAB40B, RAD54B, RGS2, RGS20, RHOB, RNF146, SETMAR, SIM1, SLC19A2, SLC25A15, SLC61A1, SMAD7, SNAI1, SNAI2, SOX9, STARD13, TANK, TBX3, TGFBR1, TIPARP, TMEM131L, TNFAIP3, TRAF5, TRPC4, TSEN2, VCAM1, ZFHX4, ZMYM1, ZNF302, ZNF331, ZNF518A, ZSCAN5A
